Paper: PMC8205483
Source: Rummagene, which extracts columns of genes from supplementary tables. Genes are given as human symbols even where the study used another organism, and not in the table's order.

Column: elife-64881.nxml--Primer
Caption: cDNA and mRNA analysis using Taqman gene expression assays (Thermo Fisher Scientific, Waltham, MA, **Table 1**)  Primers for gene expression analysisCX3CR1TNFAIL6IL1BHPRT1CD14
Genes (6): CD14, CX3CR1, HPRT1, IL1B, IL6, TNF
